Source: Rummagene, which extracts columns of genes from supplementary tables. Genes are given as human symbols even where the study used another organism, and not in the table's order.

Genes (15): ANGPTL4 ANXA1 AREG ARL4C CCN2 CDH1 HIF1A IRX1 LOX MAGED1 MELK MMP7 MYH9 PTEN VEGFA
Column: biomedicines-10-01376.nxml--Molecule
Caption: must be able to migrate and infiltrate to detach successfully from the original tumor (**Table 1**)  Molecules associated with PM in GCDetachment of Cancer Cells and Transmigration to the PeritoneumCDH1ANXA1NRAGEARL4CSurvival in the peritoneal cavity microenvironmentHIF1APTENAktCXCR4/CXCL12AREGLOXANGPTL4MYH9C/EBPβAttachment of free tumor cells to peritoneal mesothelial cells or lymphatic stomata and invasion through the basement membraneTGF- β1MMP7CTGFMELKIntegrin α3β1Proliferation with blood vascular neogenesisVEGFIRX1

Paper: PMC9220323
